Paper: PMC4460572
Gene lists read by software from the paper's tables and supplementary files (Rummagene). Names were converted to human gene symbols, whatever the organism studied; row order is not kept.

Column: srep10106.pdf-0-Unnamed_0
Genes (12): ALCAM CD34 PTPRC ITGA6 CD86 ITGB1 ABCG2 THY1 FUT4 CD44 CD80 NT5E
